Paper: PMC3161075
Source: Rummagene, which extracts columns of genes from supplementary tables. Genes are given as human symbols even where the study used another organism, and not in the table's order.

Column: pone.0023786.s009.xls-Sheet1-Unnamed_3
Caption: S.japonicum and 7 human immune proteins were identified following the pipeline described in Methods (**Table S9**)  Predicted host-parasite interactions between human and S.japonicum.(XLS)  Click here for additional data file
Genes (7): PRDX6 PPIA KDR NCAM1 NCF2 KIT PDGFRB
